Paper: PMC10758764
Gene lists read by software from the paper's tables and supplementary files (Rummagene). Names were converted to human gene symbols, whatever the organism studied; row order is not kept.

Column: RA-014-D3RA06355K.nxml--Formulation_no
Caption: of the region that showed no microbial growth was then measured as shown in **Table 4**  The measured inhibitory zone sizes (mm ± SD) that developed when our tested formulations were used for fighting human pathogensaSalmonella paratyphiF6F7F8F9F10F11F12F13F14F15F16
Genes (9): F10 F9 F3 F2 F11 F7 F8 ATP5PF F5

Column: RA-014-D3RA06355K.nxml--Formulations
Genes (7): F12 F8 F9 F7 F11 ATP5PF F10
